Source: Rummagene, which extracts columns of genes from supplementary tables. Genes are given as human symbols even where the study used another organism, and not in the table's order.

Genes (59): ARID3A ARRB1 ASH2L BARX1 BPTF CBX1 CDK6 CDK7 CEBPD DCP1A DLX1 DRAP1 E2F3 E2F8 ELK3 ESRRA GTF2F1 HCFC1 HEY1 HHEX HMGN1 HNF1A HNF4G HOXA4 HOXA6 ING2 INTS3 KDM5A KLF10 KLF11 KLF15 KMT2D L3MBTL4 MBD4 MECOM MYF5 NFIC NFIL3 NFYB NFYC NPAT NR1H3 NR2F2 NR2F6 PPARG RUVBL1 SIN3A SMAD5 SP3 TAF3 TAF7 TBL1X TGIF2 THAP1 TTF1 WRNIP1 ZNF141 ZNF750 ZNF75D
Column: cd-22-0244_supplementary_tables_suppst1.xlsx-TableS1-S1_TFCRs_of_energy_metabolism
Caption: S1: TFCRs of energy metabolism S2: Bipotent TFCRs S3: Log fold change of T-cell mediated killing upon knockout of OXPHOS genes S4: Log fold change of MHC-I protien expression upon knockout of OXPHOS genes S5: Bipotent TFCRs of angiogenesis S6: Bipotent TFCRs of evasion of growth repressors S7: Datasets included in Methods sections  Click here for additional data file

Genes (38): AFF4 ARID2 ARID3A BRD2 CDK7 CDK8 CEBPA CEBPB CREB1 E2F1 E2F6 ELF1 ESRRA FLI1 GMEB2 GTF2B GTF2F1 HEY1 HOXA6 ING2 KDM5B KLF15 MAZ MXI1 NFATC1 NFIC NFYC NR1H2 NR1H3 NR2F2 NR4A1 PML RBBP5 RELA SIN3A TAF3 THAP1 VDR
Column: cd-22-0244_supplementary_tables_suppst1.xlsx-TableS2-S2_Bipotent_TFCRs

Genes (105): ATP12A ATP4A ATP4B ATP6AP1 ATP6V0A1 ATP6V0A2 ATP6V0A4 ATP6V0B ATP6V0C ATP6V0D1 ATP6V0D2 ATP6V0E1 ATP6V0E2 ATP6V1A ATP6V1B1 ATP6V1B2 ATP6V1C1 ATP6V1C2 ATP6V1D ATP6V1E1 ATP6V1E2 ATP6V1F ATP6V1G1 ATP6V1G2 ATP6V1G3 ATP6V1H COX10 COX11 COX15 COX17 COX4I1 COX4I2 COX5A COX5B COX6A1 COX6A2 COX6B1 COX6B2 COX6C COX7A1 COX7A2 COX7A2L COX7B COX7B2 COX7C COX8A COX8C COXFA4 COXFA4L2 CYC1 LHPP NDUFA1 NDUFA10 NDUFA11 NDUFA12 NDUFA13 NDUFA2 NDUFA3 NDUFA5 NDUFA6 NDUFA7 NDUFA8 NDUFA9 NDUFAB1 NDUFB1 NDUFB10 NDUFB11 NDUFB2 NDUFB3 NDUFB4 NDUFB5 NDUFB6 NDUFB7 NDUFB8 NDUFB9 NDUFC1 NDUFC2 NDUFC2-KCTD14 NDUFS1 NDUFS2 NDUFS3 NDUFS4 NDUFS5 NDUFS6 NDUFS7 NDUFS8 NDUFV1 NDUFV2 NDUFV3 PPA1 PPA2 SDHA SDHB SDHC SDHD TCIRG1 UQCR10 UQCR11 UQCRB UQCRC1 UQCRC2 UQCRFS1 UQCRH UQCRHL UQCRQ
Column: cd-22-0244_supplementary_tables_suppst1.xlsx-TableS3-S3_Log_fold_change_of_T-cell_mediated_killing_upon_knockout_of_OXPHOS_genes

Genes (104): ATP12A ATP4A ATP4B ATP6AP1 ATP6V0A1 ATP6V0A2 ATP6V0A4 ATP6V0B ATP6V0C ATP6V0D1 ATP6V0D2 ATP6V0E1 ATP6V0E2 ATP6V1A ATP6V1B1 ATP6V1B2 ATP6V1C1 ATP6V1C2 ATP6V1D ATP6V1E1 ATP6V1E2 ATP6V1F ATP6V1G1 ATP6V1G2 ATP6V1G3 ATP6V1H COX10 COX11 COX15 COX17 COX4I1 COX4I2 COX5A COX5B COX6A1 COX6A2 COX6B1 COX6B2 COX6C COX7A1 COX7A2 COX7A2L COX7B COX7B2 COX7C COX8A COX8C COXFA4 COXFA4L2 CYC1 LHPP NDUFA1 NDUFA10 NDUFA11 NDUFA12 NDUFA13 NDUFA2 NDUFA3 NDUFA5 NDUFA6 NDUFA7 NDUFA8 NDUFA9 NDUFAB1 NDUFB1 NDUFB10 NDUFB11 NDUFB2 NDUFB3 NDUFB4 NDUFB5 NDUFB6 NDUFB7 NDUFB8 NDUFB9 NDUFC1 NDUFC2 NDUFC2-KCTD14 NDUFS1 NDUFS2 NDUFS3 NDUFS4 NDUFS5 NDUFS6 NDUFS7 NDUFS8 NDUFV1 NDUFV2 NDUFV3 PPA1 PPA2 SDHA SDHB SDHC SDHD TCIRG1 UQCR10 UQCR11 UQCRB UQCRC1 UQCRC2 UQCRFS1 UQCRH UQCRQ
Column: cd-22-0244_supplementary_tables_suppst1.xlsx-TabS4-S4_Log_fold_change_of_MHC-I_protien_expression_upon_knockout_of_OXPHOS_genes

Genes (14): BATF EBF1 IRF4 JMJD1C LYL1 MED12 NFYC RELA RUNX1 SND1 SPIB TBX21 TCF21 TFDP1
Column: cd-22-0244_supplementary_tables_suppst1.xlsx-TableS5-S5_Bipotent_TFCRs_of_angiogenesis

Genes (14): CCNT2 FOXA1 FOXH1 GLIS1 JUN MAX MAZ RUNX3 RXRA SMC1A TEAD1 TFAP2A TP63 TTF1
Column: cd-22-0244_supplementary_tables_suppst1.xlsx-TableS6-S6_Bipotent_TFCRs_of_evasion_of_growth_repressors

Paper: PMC9975674
